Paper: PMC10808367
Source: Rummagene, which extracts columns of genes from supplementary tables. Genes are given as human symbols even where the study used another organism, and not in the table's order.

Column: fnmol-16-1329554.nxml-TABLE_1-Unnamed_0
Genes (18): ATP13A2, CHCHD2, DNAJC13, DNAJC6, EIF4G1, FBXO7, GIGYF2, HTRA2, LRRK2, PARK7, PINK1, PLA2G6, POLG, PRKN, PSAP, SYNJ1, VPS13C, VPS35

Column: fnmol-16-1329554.nxml-TABLE_1-Gene
Genes (19): ATP13A2, CHCHD2, DNAJC13, DNAJC6, EIF4G1, FBXO7, GIGYF2, HTRA2, LRRK2, PARK7, PINK1, PLA2G6, PRKN, PSAP, SNCA, SYNJ1, UCHL1, VPS13C, VPS35

Column: fnmol-16-1329554.nxml-TABLE_2-Enzyme
Genes (8): EIF2AK3, FBXO7, MFN1, MFN2, MICU1, MUL1, SNX9, ZNF746

Column: fnmol-16-1329554.nxml-TABLE_3-Enzyme
Genes (9): BAD, BCL2, HTRA2, LETM1, LRRK2, NDUFA10, PINK1, PRDX3, TRAP1
